Paper: PMC6037733
Gene lists read by software from the paper's tables and supplementary files (Rummagene). Names were converted to human gene symbols, whatever the organism studied; row order is not kept.

Column: 41467_2018_5069_MOESM10_ESM.xlsx-Mutation_Table_vertical-Unnamed_0
Caption: gene lists were used to identify human orthologues using BioMart (http://www.ensembl.org/biomart/martview/). The set of **7**  Supplementary Data 7
Genes (94): PIK3CD SLC8A1 ZNF438 SUFU KDR SOX4 TOX2 MYB POU2AF1 MN1 STAT3 BCL2 CCND3 DUSP2 ICOSLG BCL11A IGF1R JARID2 CTLA4 BCL6 GPR20 IKZF3 PIP5K1B LEF1 NCOA3 SLAMF6 MECOM BAZ1B P2RY2 DDX6 UBXN11 LRP5 TRIM8 MYCN CRTC3 ARHGEF10 NFATC2 IRF8 IRF2 PARP1 IKZF1 COPB1 SMO IRF4 NF1 OTUD5 PIM2 NFIA IL21R RB1 PGM5 IRS4 OSGIN1 MCL1 BCL11B UMODL1 ITGAX SLC14A2 RRAS2 BCL3 FGFR3 FOXO1 SOCS3 EBF1 FOXO3 PIM1 NFKBIA ETS1 NRAS IL6 PAX5 ELF4 CD74 KIT TUBA1B ITPKB STAT5B SUSD1 LPP SYK PTEN RAB3GAP1 NOTCH1 AKT2 WNK1 WWP1 REL CCND1 IL6ST CBX4 LRRC4C CCND2 STAT5A HACL1

Column: 41467_2018_5069_MOESM10_ESM.xlsx-KCRBM_human_orthologues-AASS
Caption: gene lists were used to identify human orthologues using BioMart (http://www.ensembl.org/biomart/martview/). The set of **7**  Supplementary Data 7
Genes (292): BCL2L1 ITPKB SRR CPLX2 KCTD2 JDP2 P2RY2 LDLRAD3 GGA3 LGALS9C KCNG1 NOTCH1 TM9SF3 MEI1 FGFR3 LGALS9 MACROH2A1 CEP85 FGFR2 SLC25A33 ATP1B3 MYB BCL2 ST6GAL1 RCBTB2 TRAF1 IRF2 CERK FCHSD2 MYO1E ELF4 FXYD5 GSG1 RXRA CBLC PLEKHO1 SUSD1 CD48 ZPBP2 TBC1D16 EXOC2 SLC22A16 MYCN CELSR1 XBP1 ATP1A1 PIP4K2A DUSP22 IL6ST BAZ1B CUEDC1 SLC12A3 CFC1B IRF4 ERMARD KCTD1 TOX2 FLI1 USPL1 PGM5 ERAS SCARB2 LRRC63 ENO2 PHF6 CIPC NTN1 IRAG2 SLC38A8 TNFRSF14 JAZF1 DDX6 CHD9 CCND3 TAX1BP1 HDAC5 IL6 GUCY2C ENSA SLAMF6 ZNHIT6 TMEM235 RGS3 SLC38A12 ERP27 BACH2 MS4A6A TMPRSS3 ZNRF3 RNF145 HIRA POU2AF1 PIK3R5 ZMYND8 NEMF PPP1R16B TCTN1 PIM1 TRIM37 ZCCHC7 MAP3K14 TCF7L1 STXBP4 COX4I2 SLC39A11 GAPDH BATF EMP1 PEX10 WBP11 SLC7A13 SLC8A1 MC2R LRRC8D ST8SIA1 SMO PDE4D ESD PSMA6 ABCG1 CHRNA9 CFC1 PIK3AP1 RUSF1 MFSD2A PSMD5 DUSP2 ZNF438 WWP1 IKZF3 ARMC2 SOX4 MECOM IL21R SAMD4A APOM CENATAC CACNA1D PIK3CD EBF1 AHCYL2 NECAB2 CUTA SNX29 STAT5A LMBR1L ELK3 SH3BP1 DGKE GSS TRIT1 COPB1 PTP4A2 SLBP SACK1F PPP6R3 NCK2 TFDP2 ETS1 DPM3 IL4R SLC23A2 CARD14 HMGN4 DYRK2 LSR HMGN2 PSMD11 MYBL2 TAP1 MCL1 RMND5A MCOLN3 CDH23 CAMK2A PFKFB3 OSBPL3 AHI1 PDE2A IRF8 CSRNP1 POU2F2 IKZF1 MGAT4A IQGAP1 PRKCB RASSF2 PRKCZ TFF2 HBS1L MTCH1 LYRM9 LGALS9B SLC6A6 MTPAP MYL10 IL31RA ANP32E CBX8 PIP5K1B SHCBP1L PECAM1 TMEM50A REL OR52H1 XXYLT1 WDHD1 MS4A6E NINJ2 IGF1R EVI5 MND1 CRACDL ENG RUNX3 GSDMA RFX8 SNX9 PPM1E MUC13 CCL23 SYK TAF8 SLAMF1 TRIM8 CD74 RREB1 MCFD2 BIRC5 SLC15A2 EAF1 GIMAP5 ANGEL1 XPC GRAP2 CCND1 HIVEP2 CTLA4 KALRN TRAPPC4 CDK19 MYOM2 MAML3 CMAS GCNT2 RAB3GAP1 TBC1D22A ZMIZ1 RUNX2 HS1BP3 SP140 CD8B ASAP1 SUPT3H LRRK1 RASAL3 EFNA3 LBR NCOA3 GPC5 GFRA1 SDAD1 IL2RA MYO1D CCL15 SMG6 RAPGEF1 BCAS2 CCR7 OR2V1 SDC4 KCND1 CD86 SMARCB1 N4BP2 LRRC8C QRSL1 CIAO1 CDK17 CDYL2 CHSY1 IQCB1 FBXW2 KATNAL1 GPR20 CEP95 SPINK13 PIM2 ENTPD7 BCL11A GIMAP1-GIMAP5 ARHGEF10

Column: 41467_2018_5069_MOESM10_ESM.xlsx-Curated_list_human_orthologues-AASS
Caption: gene lists were used to identify human orthologues using BioMart (http://www.ensembl.org/biomart/martview/). The set of **7**  Supplementary Data 7
Genes (380): SLAMF6 PEAK1 PRKCB TOX2 IKZF3 TAX1BP1 PIM2 ALKBH8 MORN1 CHCHD10 RBM17 DUSP2 ZBTB5 BACH2 CRTC3 CFC1 OR52H1 LRCH1 NCK2 FOXO3 GFRA1 MYO1E ITGAD MILR1 FXYD1 UBQLN3 NKX2-3 SUPT3H POU2F2 PGPEP1 MYB MYOM2 MCOLN2 NOTCH1 SERP2 LRP5 PAX5 FLI1 TTC7A SACK1F HACL1 MCFD2 RREB1 LAG3 ATP1A1 BCL2L1 WWP1 LY9 CCR7 CRYBG1 MTA3 NINJ2 LRRC4C AUH AHCYL2 PTP4A3 ARHGAP27 POLG2 EFNA1 TRPV5 PARP11 SLC29A3 CXXC5 JAZF1 RNLS IER5 HDAC5 CCL3L1 CAP1 COPB1 VRK1 GSDMC KCTD2 OSTC CBX8 POU2AF1 EVI5 RAG1 ARF6 PSMA6 ITGAM CDK5R1 CDH23 LSM12 DHX9 PIP4K2A SUSD1 GRAP2 CHDH GSG1 DUSP22 OTUD5 TRIM8 MAML3 CCND3 TAF8 KDR CD244 FCHSD1 FXYD7 BCL11A ITPKB FGFR3 TUBA1B STAT5B MAP3K19 CTLA4 CXCL9 IL21R NFIA GCNT2 CAMK2A EAF1 IRF2 MSRB3 PIK3AP1 NFATC2 MGAT4A STING1 DENND2C RAB3GAP1 GIMAP1 LBR ZMIZ1 TCOF1 CD86 NF1 NPL FOXO1 AKT2 SUFU PLCH2 TNFRSF17 CDK17 ELF4 SLAMF7 ST8SIA1 PIM1 RASAL3 BAZ1B DGKE NEMF RASSF2 ARAP1 EDEM2 PLBD1 SKAP2 DPM3 RAG2 TRAF1 QRSL1 LHPP MFSD2A PPP1R16B RER1 UBXN11 SCD LRRC8D MCL1 LMBR1 SLBP EXOC2 GUCY2C MS4A4E PROCR IL2RA KBTBD11 PGLYRP2 CERK WDHD1 HVCN1 UBQLNL MN1 PIK3CD UMODL1 MC2R LONP2 PGM5 ARMC2 MKLN1 SMO CD8B ZMYND8 SH3BP1 NKX1-2 XXYLT1 TLE3 SNX10 UACA STXBP1 RAPGEF4 WNK1 BCL7B ETS1 TINAGL1 PDE4D TRIB1 G6PC3 THADA KATNAL1 AHI1 ASAP1 OSBPL3 TCF7L1 CD48 IRAG2 KLF3 TRIM2 OSGIN1 STAT5A PHF19 DYRK2 ITGAX IL4R ANKRD28 PECAM1 CD4 NTN1 HMGB1 TBC1D1 KSR1 UGCG SLC12A3 TRPV6 CMC2 CX3CR1 BCL3 LPP ELK3 ANP32E SLC39A11 CD28 LRRK1 ERMARD RUNX3 SOCS3 IRF8 CCL18 BCL11B STAT3 CIPC UBE2D2 ARHGEF10 PEX10 OR2V1 STXBP4 JARID2 MYL10 MND1 CCL3 RAPGEF1 SREBF2 RB1 CD84 TFDP2 RTN4IP1 NFKBIA KIT IL6ST ATP6V0D2 ZCCHC7 BCL9L CDK19 LDLRAD3 DDX6 CARD10 PDE2A GIMAP1-GIMAP5 KCNG1 CPLX2 GPR20 FKBP6 LEF1 RHOH SOCS4 CHRNA9 MCOLN3 NRAS MMP11 BAK1 BCL6 MYCL RCBTB2 HIVEP2 COMMD3-BMI1 RRAS2 REL PARP1 KALRN HS1BP3 PIK3R5 LY86 CXCL11 CEACAM16 SPINK13 VPREB3 IRS4 IRF2BPL CFC1B BCL2 SNX9 PIP5K1B MLYCD ABCG1 MAP3K14 CCND2 ICOSLG EMP1 CUEDC1 JDP2 GFI1 RGS3 CHD9 CD8A SLC16A5 IL17RB MYO1D GCH1 KCTD1 MACROH2A1 CD74 PCGF5 MECOM NCOA3 CRYBG2 LRRC8C IRF4 CARD14 CCL4L2 SMG6 MYCN ERAS SSTR2 TACC3 BTD PTEN TBC1D22A BATF PLEKHO1 ATP1B3 ST6GAL1 HMG20A BMI1 TREH SLC6A6 SLC14A2 IL6 NECAB2 FXYD5 NIBAN2 SYK CBX4 SOX4 RUNX2 SLC8A1 ANKRD1 RBL2 ZNF438 LRRC63 CXCL10 RASGRP1 PSMA1 PPM1E GIMAP5 C17orf67 MS4A4A MAP3K8 IKZF1 BCAT1 MFNG P2RY2 SOS2 EBF1 TCTN1 FAM53B CCL4 RFX8 RXRA CCND1 IGF1R
